Paper: PMC5597608 (part 5 of 6)
Source: Rummagene, which extracts columns of genes from supplementary tables. Genes are given as human symbols even where the study used another organism, and not in the table's order.

Column: 41598_2017_10675_MOESM4_ESM.xlsx-Table_S6-Unnamed_45
Caption: genes, motor disease (162 genes), and brain malignancy (1,188 genes) (Fig. 10, Supplement B: **S10A,B**)  Supplement B Part 2
Genes (1185): A2M AADAT ABAT ABCA4 ABCA8 ABCB1 ABCG2 ABHD3 ABLIM1 ABLIM2 ACAN ACOX2 ACSS1 ACTA1 ACTC1 ACVR1C ADAM22 ADAMTS10 ADAMTS14 ADAMTS4 ADAMTS9 ADAMTSL1 ADAMTSL4 ADAP2 ADCY1 ADCY3 ADGRA2 ADGRA3 ADGRL2 ADGRL3 ADM2 ADORA2A ADRA1D ADRA2C AFAP1L2 AGPAT5 AGT AIF1L AJAP1 AKAP1 AKR1C1 ALDH1A3 ALDH2 ALOX12 ANGPTL2 ANGPTL4 ANK1 ANK3 ANKLE1 ANKRD13B ANKRD18B ANKRD36 ANP32B AOX1 AP3B2 APCDD1L APLN APOBEC3B APOBEC3F APOBEC3G APOE APOL1 APOL3 AR AREG ARFGEF3 ARG2 ARHGAP20 ARHGAP6 ARHGDIB ARHGEF16 ARHGEF26 ARHGEF3 ARL4A ARNT2 ARSI AS3MT ASF1B ASNS ASRGL1 ATAD2 ATF3 ATG9B ATP13A2 ATP1B1 ATP1B2 ATP2A3 ATP6V1G2 ATP8A1 B3GNT4 B3GNT5 B4GALNT1 BAIAP2L2 BARD1 BATF3 BCL2 BCL2L11 BEGAIN BEND3 BHLHE40 BHMT BIRC3 BIRC5 BLTP3A BMAL2 BMP4 BMP6 BMPER BMPR1B BRCA1 BRCA2 BRI3BP BRME1 BRSK2 BSN BST2 BTG1 BTG3 C11orf87 C11orf96 C17orf58 C1QL1 C1QTNF1 C1QTNF2 C1QTNF6 C1R C1orf21 C1orf54 C2CD4C C2orf72 C5 CA13 CAB39L CABLES1 CACHD1 CACNB4 CADM4 CALCRL CAMK1D CAMK1G CAMK4 CAPS CAPS2 CARD9 CARHSP1 CASKIN1 CASP2 CATSPER1 CBLB CBX2 CCDC102B CCDC138 CCDC14 CCDC74B CCL11 CCL2 CCL20 CCL26 CCL28 CCL5 CCND2 CCNE1 CCNE2 CCRL2 CD274 CD4 CD82 CD83 CDC20 CDC25A CDC42EP5 CDC6 CDC7 CDCA7 CDH2 CDH24 CDHR1 CDK14 CDK15 CDK2 CDKN2B CDKN3 CDT1 CDX1 CEACAM19 CEBPG CELSR1 CENPK CENPU CENPV CEP15 CFAP20DC CFAP44 CH25H CHAC1 CHAC2 CHAF1B CHAT CHDH CHRNA5 CHRNA7 CHST10 CHST15 CISH CITED4 CKB CLCN5 CLDN11 CLEC3B CLMB CLMN CLMP CLN6 CLSPN CLU CMKLR1 CNGA3 CNIH2 CNKSR3 CNN2 COCH COL14A1 COL22A1 COL25A1 COL2A1 COL4A4 COL6A3 COLEC12 COLQ CPA4 CRACR2B CREB5 CRISPLD2 CRLF1 CSGALNACT1 CSPG5 CST2 CTF1 CTH CTSV CX3CL1 CXCL1 CXCL16 CXCL5 CXCL6 CXCL8 CYP1B1 CYP26B1 CYP27B1 CYRIA CYS1 CYTIP CYYR1 DAAM2 DACT1 DAPK1 DCDC2 DCLRE1B DCSTAMP DCTPP1 DDN DEK DEMA1 DENND2A DENND2D DERL3 DGKB DGKH DGKI DHRS13 DHRS3 DIO2 DIPK2A DKK2 DLGAP1 DLGAP5 DLX1 DMC1 DMPK DNAH8 DNAJC9 DNASE1L1 DOK1 DOLK DONSON DSCC1 DSN1 DTL DUOX2 E2F1 E2F7 EAF2 ECM2 EDN1 EDNRB EEPD1 EFEMP1 EFNA5 EGF EGR1 EGR2 EGR3 EGR4 EIF4EBP1 ELANE ELAPOR2 ELOVL2 ELOVL5 ELOVL7 EMILIN2 EMP2 ENC1 ENO2 ENO3 ENTREP2 EPHA5 EPHB6 EPHX1 EPHX4 EPOP ERAP1 EREG ERG ERMN ERRFI1 ESAM ESM1 ESPNL ETS2 EXOSC8 EXPH5 EXTL1 EZH2 EZR F2R F2RL1 F2RL2 F3 FAAP24 FABP4 FABP5 FAM111B FAM117A FAM117B FAM131B FAM13C FAM161A FAM184A FAM241A FAM53A FAM81A FANCA FANCG FANCL FBLL1 FBLN7 FBXO5 FBXO6 FERMT1 FGFBP3 FGFR3 FKBP5 FLRT2 FLT1 FLT4 FNDC1 FOS FOXA1 FOXD2 FOXM1 FOXO1 FOXQ1 FRMD3 FRMD4B FXR1 FZD2 FZD3 FZD4 FZD5 FZD8 FZD9 G0S2 GAL GALNT17 GALNT18 GAP43 GATA6 GBP1 GBP4 GCH1 GCNT4 GDF1 GDF6 GFPT2 GGCT GGT5 GJA5 GK GLI1 GLIS1 GLT8D2 GLYCTK GMNN GNAO1 GNG7 GPC6 GPR137C GPR150 GPR160 GPR161 GPR162 GPR3 GPR68 GPRC5B GPRIN1 GPSM3 GPT2 GPX1 GRB10 GRIN2A GRM2 GUCY1A2 GUCY1B1 GXYLT2 H2AC6 H3C1 H3C10 H3C3 H3C4 HAPLN3 HAS3 HCN3 HDAC5 HELLS HEPH HERC5 HES4 HES6 HEYL HHEX HHIP HIVEP3 HLA-A HLA-B HLA-C HMCN1 HMOX1 HNRNPAB HOMER1 HOPX HPDL HPSE HRCT1 HRH1 HS3ST1 HSD17B6 HSPA1L HSPB6 HSPB8 HTRA3 ICAM1 ICOSLG ID2 IFI27 IFI44L IFITM2 IFITM3 IFNAR2 IGFBP1 IGFBP3 IGFBP5 IGFN1 IGSF10 IGSF3 IL11 IL12RB2 IL17D IL17RB IL17RD IL17RE IL21R IL27RA IL34 IL6 IL6R IL7R IMPA2 INHBE INSR IQCB1 IQSEC2 IQSEC3 IRAK3 IRAK4 IRF2BPL IRF9 IRX3 IRX5 ISG20 ISM2 ISOC1 ITGA1 ITGA10 ITGA2 ITGA2B ITGA6 ITGA7 ITGB1BP2 ITIH3 ITPR3 ITPRIP ITPRIPL1 IVNS1ABP JAK3 JAM2 JDP2 KALRN KCNA1 KCNC4 KCNG1 KCNJ2 KCNK15 KCNK2 KCNQ5 KCNT2 KCTD12 KCTD14 KCTD16 KHK KIF1A KIF20A KIF2C KIF5C KISS1 KISS1R KITLG KLF10 KLF11 KLF4 KLF5 KLHL13 KLHL23 KLHL30 KMO KMT5B KREMEN1 KREMEN2 KRT14 KRT15 KRT16 KRT18 KRT9 KRTAP1-5 KRTAP2-1 KRTAP4-9 L2HGDH LAIR1 LAMA1 LAMC2 LCP1 LDAF1 LDB3 LDHD LEF1 LEP LHFPL2 LIN7B LMNB1 LMNTD1 LMO4 LOX LOXL4 LPCAT3 LRAT LRATD2 LRFN4 LRP11 LRP4 LRP8 LRRC17 LRRC8B LRRC8C LRRCC1 LRRN3 LRRN4 LTBP1 LXN LY6G5B LY6K LYPD5 LYPD6 LYPD6B MAF MALL MAMDC4 MAN1C1 MANEAL MAOA MAP2 MAP2K3 MAP3K8 MARCKSL1 MARK1 MASP1 MBNL3 MCM10 MCM2 MCM3 MCM4 MCM6 MCM7 MCUB MELTF MEOX1 MEOX2 MEST MEX3B MFAP5 MGAT3 MKX MMAB MMD MME MMP1 MMP11 MMP16 MMP19 MMP2 MMRN2 MOCOS MPP4 MRPL53 MS4A4A MSH2 MSH6 MSR1 MSTN MT1E MT1F MT3 MTAP MTHFD2 MTURN MX1 MXRA5 MXRA8 MYB MYBL1 MYBL2 MYH11 MYH2 MYLIP MYLK MYO18A MYO19 MYOM1 N4BP2L1 N4BP3 NAALADL1 NALF1 NAMPT NAP1L3 NASP NAV2 NCOA7 NDP NDRG1 NDRG4 NEB NECAB1 NECTIN1 NEMP1 NEMP2 NETO2 NFATC1 NFATC2 NFIB NFKB1 NFKBIA NHEJ1 NHSL1 NHSL3 NIBAN1 NKX3-1 NLRP1 NOD1 NOD2 NOP56 NOS2 NPAS4 NPAT NPTX2 NQO1 NR1D1 NR2C2AP NR3C2 NR4A1 NR4A2 NR5A2 NRCAM NRG2 NRGN NRP2 NRXN2 NT5M NTN1 NTNG1 NTRK3 NUDT8 NUP210 NXT1 OAS2 OAS3 OASL OGFRL1 OIP5 OLFM1 OLFML1 OLFML2A OLFML2B OLFML3 OLR1 OPCML OR2W3 OSBPL6 OSR1 OTULINL OXT P2RX5 P2RX7 P4HA3 PABPC4L PADI2 PALM2AKAP2 PAMR1 PAQR4 PARD6A PARM1 PASK PBX1 PCBP3 PCDHB10 PCK2 PCLAF PCNA PCOLCE PCOLCE2 PCSK9 PDE4B PDE4C PDE4D PDE7A PDF PDK4 PDLIM3 PDXP PEAR1 PEG10 PER3 PEX11G PEX39 PGF PGLYRP2 PGM5 PHGDH PIK3IP1 PIK3R3 PIM1 PIMREG PIPOX PITPNC1 PITX1 PKIA PKLR PKMYT1 PKP1 PLAAT4 PLAC9 PLAT PLCE1 PLCH2 PLCL1 PLEKHB1 PLK1 PLPP7 PLSCR4 PLXNA2 PLXNA4 PMAIP1 PMP22 PNP POLA1 POLD3 POLD4 POLE POLE2 POPDC1 POSTN POTEI POU6F1 PPARG PPAT PPM1E PPM1H PPP1R14C PPP2R2B PRC1 PRELP PREX1 PRG4 PRIM1 PROCA1 PROCR PRPS2 PRR16 PRR19 PRRG4 PRRT1 PSAT1 PSCA PSIP1 PSMC3IP PSMG1 PSPH PTCH1 PTGER3 PTGIR PTGS2 PTHLH PTPN3 PTPRB PTPRO PTTG1 PURG PYGM PYGO1 PYROXD2 RAB15 RAB27A RAB27B RAB30 RAB37 RAB4B RABGEF1 RAC2 RACGAP1 RAD51 RAD9B RADIL RAG1 RAMP1 RAPGEF5 RAPH1 RASA4 RASA4B RASD1 RASD2 RASGRP1 RASGRP2 RASGRP3 RASL11B RBAK RBBP8 RCAN2 RDH10 RDH5 RELB RELL1 RERG RETREG1 RFC2 RFC4 RFLNA RFX2 RFXAP RGN RGS14 RGS16 RGS2 RGS5 RGS7BP RHEBL1 RHOU RIBC2 RIMS2 RIN2 RIPOR2 RIPOR3 RMI1 RMI2 RNF138 RNF144A RNF157 RNF19B ROR1 RORA RPL10L RPL41 RPP25 RPS6KA5 RPS6KL1 RPSA2 RRAGD RRM2 RTL3 RTL9 RUNDC3B RUNX1 RUNX3 RXFP1 S100A4 S100A9 S1PR3 SAC3D1 SAMD1 SAMD5 SATB1 SCARA3 SCG2 SCLY SCN11A SCUBE2 SCUBE3 SDC4 SDF2L1 SEC16B SEL1L3 SELENBP1 SELPLG SEMA6A SEMA6D SEMA7A SERPINA9 SERPINB2 SERPINB7 SERPINE2 SERPING1 SERTAD4 SESN2 SETBP1 SFI1 SGCD SH2D2A SH2D4A SH3PXD2B SH3RF2 SH3TC2 SHANK1 SHISA2 SHROOM2 SIAH1 SIDT1 SIGLEC15 SIK1 SLBP SLC16A1 SLC16A6 SLC1A4 SLC1A5 SLC20A1 SLC25A19 SLC25A29 SLC25A35 SLC2A12 SLC2A4 SLC30A1 SLC31A2 SLC37A1 SLC38A1 SLC38A11 SLC39A8 SLC3A2 SLC40A1 SLC43A1 SLC43A3 SLC44A1 SLC47A1 SLC6A15 SLC6A17 SLC6A9 SLC7A11 SLC7A2 SLC7A5 SLCO2A1 SLCO4A1 SLFN11 SLFN13 SLIT2 SMAD6 SMAD9 SMOC1 SNCA SNCG SOD2 SORBS1 SOX13 SOX4 SP4 SPAG1 SPATA13 SPDYA SPINT1 SPIRE2 SPNS2 SPRED3 SPTBN2 SPTBN5 SRP19 SRSF12 SSX2IP ST6GAL1 ST6GAL2 ST6GALNAC2 ST6GALNAC5 ST8SIA1 STAT5A STEAP1 STING1 STK26 STK38L STMN3 STRA6 STUM STX11 STXBP6 SULF1 SULT1A1 SULT1A4 SUSD2 SVEP1 SYBU SYNE2 SYNPO SYTL3 SYTL5 TAF4B TBX19 TBXA2R TCEA3 TCF19 TCIM TCP11L2 TEK TENT5B TEX15 TFAP2A TFAP4 TFPI2 TFR2 TFRC TGFB1 TGFB3 TGIF1 TGIF2 TGM2 THBD THEMIS THEMIS2 THRB TIFA TIMP3 TIPIN TIRAP TK1 TLCD1 TLCD3A TLE2 TLL2 TLR9 TM4SF1 TM4SF4 TMC4 TMC6 TMEM100 TMEM119 TMEM130 TMEM132B TMEM140 TMEM150A TMEM151A TMEM201 TMEM217 TMEM221 TMEM40 TMEM42 TMEM62 TMEM88 TMPO TMT1A TMT1B TMTC1 TMTC2 TMTC4 TNC TNFAIP3 TNFAIP6 TNFAIP8 TNFRSF11B TNFRSF19 TNFRSF1B TNFRSF21 TNFRSF6B TNFSF15 TNFSF9 TNS2 TP73 TPD52 TPPP TRAF1 TREH TREX1 TRIB1 TRIB3 TRIM47 TRIP6 TRMT9B TROAP TRPA1 TRPV2 TRPV4 TSLP TSPAN1 TSPAN2 TTC39C TUBA3C TUBA3D TUBA4A TUBA8 TUBB1 TUBB2B TXNIP TXNRD1 TYMS TYRO3 UACA ULBP1 UNC5C UPP1 UQCC3 USH1C USP1 USP28 USP37 USP9Y VASH1 VASH2 VCAM1 VCAN VGF VLDLR VSIG10 VTN WBP1 WDHD1 WDR17 WDR76 WFDC1 WNT9A XYLB XYLT1 YPEL1 ZC3H12C ZCWPW1 ZDHHC14 ZFHX2 ZFPM2 ZNF182 ZNF214 ZNF296 ZNF365 ZNF367 ZNF385A ZNF468 ZNF488 ZNF587 ZNF664 ZNF671 ZNF703 ZNF724 ZNF732 ZNF90 ZNG1F ZNRF2 ZNRF3 ZSCAN30

Column: 41598_2017_10675_MOESM4_ESM.xlsx-Table_S6-Unnamed_51
Caption: genes, motor disease (162 genes), and brain malignancy (1,188 genes) (Fig. 10, Supplement B: **S10A,B**)  Supplement B Part 2
Genes (1341): A2M AADACL3 AADAT ABAT ABCA4 ABCA8 ABCB1 ABCG2 ABHD3 ABLIM1 ABLIM2 ABTB3 ACAN ACOX2 ACSS1 ACTA1 ACTC1 ACTR3C ACVR1C ADAM21 ADAM22 ADAMTS10 ADAMTS14 ADAMTS4 ADAMTS9 ADAMTSL1 ADAMTSL4 ADAP2 ADCY1 ADCY3 ADGRA2 ADGRA3 ADGRF5 ADGRL2 ADGRL3 ADM2 ADORA2A ADRA1D ADRA2C AFAP1L2 AGPAT5 AGT AIF1L AJAP1 AKAP1 AKR1B10 AKR1C1 ALDH1A3 ALDH2 ALOX12 ANGPTL2 ANGPTL4 ANK1 ANK3 ANKLE1 ANKRD13B ANKRD18B ANKRD36 ANP32A ANP32B AOX1 AP3B2 APCDD1L APLN APOBEC3B APOBEC3F APOBEC3G APOE APOL1 APOL3 AR AREG ARFGEF3 ARG2 ARHGAP20 ARHGAP6 ARHGDIB ARHGEF16 ARHGEF26 ARHGEF3 ARL4A ARLN ARNT2 ARSI AS3MT ASF1B ASNS ASRGL1 ATAD2 ATF3 ATG9B ATP13A2 ATP1B1 ATP1B2 ATP2A3 ATP5MG ATP6V1G2 ATP8A1 ATXN2L B3GNT4 B3GNT5 B4GALNT1 BAIAP2L2 BARD1 BATF3 BCL2 BCL2L11 BEGAIN BEND3 BHLHE40 BHMT BIRC3 BIRC5 BLTP3A BMAL2 BMP4 BMP6 BMPER BMPR1B BRCA1 BRCA2 BRI3BP BRME1 BRSK2 BSN BST2 BTG1 BTG3 C11orf87 C11orf96 C17orf58 C1QL1 C1QL2 C1QTNF1 C1QTNF2 C1QTNF6 C1R C1orf21 C1orf54 C2CD4C C2orf72 C5 CA13 CAB39L CABLES1 CACHD1 CACNB4 CADM4 CALCRL CAMK1D CAMK1G CAMK4 CAPS CAPS2 CARD9 CARHSP1 CASKIN1 CASP2 CATSPER1 CBLB CBX2 CCDC102B CCDC138 CCDC14 CCDC62 CCDC74B CCL11 CCL2 CCL20 CCL26 CCL28 CCL4 CCL5 CCND2 CCNE1 CCNE2 CCRL2 CD177 CD209 CD274 CD4 CD82 CD83 CDC20 CDC25A CDC42EP5 CDC6 CDC7 CDCA7 CDH2 CDH24 CDHR1 CDK14 CDK15 CDK2 CDKN2B CDKN3 CDT1 CDX1 CEACAM19 CEBPG CELSR1 CENPK CENPU CENPV CEP15 CFAP20DC CFAP418 CFAP44 CH25H CHAC1 CHAC2 CHAF1B CHAT CHDH CHRNA5 CHRNA7 CHST10 CHST15 CIAO2A CISH CITED4 CKB CLCN5 CLDN11 CLEC12A CLEC3B CLMB CLMN CLMP CLN6 CLSPN CLU CMKLR1 CNGA3 CNIH2 CNKSR3 CNN2 COCH COL14A1 COL22A1 COL25A1 COL2A1 COL4A4 COL6A3 COLEC12 COLQ COX6C COX7A2 CPA4 CRACR2B CRCT1 CREB5 CRIPT CRISPLD2 CRLF1 CSGALNACT1 CSH1 CSPG5 CST2 CT55 CTF1 CTH CTSV CX3CL1 CXCL1 CXCL16 CXCL5 CXCL6 CXCL8 CYP1B1 CYP26B1 CYP27B1 CYP4A11 CYRIA CYS1 CYTIP CYYR1 DAAM2 DACT1 DAPK1 DBF4 DCDC2 DCLRE1B DCSTAMP DCTPP1 DCUN1D5 DDN DEFB129 DEK DEMA1 DENND2A DENND2D DERL3 DGKB DGKH DGKI DHRS13 DHRS3 DIO2 DIPK2A DKK2 DLGAP1 DLGAP5 DLX1 DMC1 DMPK DNAH14 DNAH8 DNAJC9 DNASE1L1 DOK1 DOLK DONSON DPY19L2 DSCC1 DSN1 DTL DUOX2 E2F1 E2F7 EAF2 ECM2 EDN1 EDNRB EEPD1 EFEMP1 EFNA5 EGF EGR1 EGR2 EGR3 EGR4 EIF4A2 EIF4B EIF4EBP1 ELANE ELAPOR2 ELOVL2 ELOVL5 ELOVL7 EMILIN2 EMP2 ENC1 ENO2 ENO3 ENSA ENTREP2 EPCAM EPHA5 EPHB6 EPHX1 EPHX4 EPOP ERAP1 EREG ERG ERI2 ERMN ERRFI1 ESAM ESM1 ESPNL ETS2 EXOSC8 EXPH5 EXTL1 EZH2 EZR F2R F2RL1 F2RL2 F3 FAAP24 FABP4 FABP5 FAM111B FAM117A FAM117B FAM131B FAM13C FAM161A FAM184A FAM241A FAM47E FAM53A FAM81A FANCA FANCG FANCL FBLL1 FBLN7 FBXO5 FBXO6 FBXO9 FBXW10 FBXW10B FERMT1 FGFBP3 FGFR3 FKBP5 FLRT2 FLT1 FLT4 FNDC1 FOS FOXA1 FOXD2 FOXK2 FOXM1 FOXO1 FOXQ1 FRMD3 FRMD4B FXR1 FZD2 FZD3 FZD4 FZD5 FZD8 FZD9 G0S2 GABRE GAL GALNT17 GALNT18 GALNT8 GAP43 GATA6 GBP1 GBP4 GCH1 GCNT4 GDF1 GDF6 GFPT2 GGCT GGT5 GJA5 GJB5 GK GLI1 GLIS1 GLT8D2 GLYATL2 GLYCTK GMNN GNAO1 GNG7 GPC6 GPR137C GPR150 GPR15LG GPR160 GPR161 GPR162 GPR3 GPR68 GPRC5B GPRIN1 GPSM3 GPT2 GPX1 GRB10 GRIN2A GRM2 GTF3C6 GUCY1A2 GUCY1B1 GXYLT2 H2AC6 H2AZ2 H3C1 H3C10 H3C3 H3C4 HAPLN3 HAS3 HBG1 HBG2 HCN3 HDAC5 HEBP1 HELLS HEPH HERC5 HES4 HES6 HEY2 HEYL HHEX HHIP HINT3 HIVEP3 HLA-A HLA-B HLA-C HMCN1 HMGN5 HMOX1 HNRNPAB HOMER1 HOPX HPDL HPSE HRCT1 HRH1 HS3ST1 HSD17B6 HSD3B1 HSPA1L HSPB6 HSPB8 HTRA3 ICAM1 ICOSLG ID2 IFI27 IFI44L IFITM2 IFITM3 IFNAR2 IGBP1 IGFBP1 IGFBP3 IGFBP5 IGFN1 IGLON5 IGSF10 IGSF3 IGSF9B IL11 IL12RB2 IL17D IL17RB IL17RD IL17RE IL21R IL27RA IL34 IL6 IL6R IL7R IMPA2 INHBE INSR IQCB1 IQSEC2 IQSEC3 IRAK3 IRAK4 IRF2BPL IRF9 IRX3 IRX5 ISG20 ISM2 ISOC1 ITGA1 ITGA10 ITGA2 ITGA2B ITGA6 ITGA7 ITGB1BP2 ITIH3 ITPR3 ITPRIP ITPRIPL1 IVNS1ABP JAK3 JAM2 JDP2 JPT1 KALRN KCNA1 KCNC4 KCNG1 KCNJ2 KCNK15 KCNK2 KCNQ5 KCNT2 KCTD12 KCTD14 KCTD16 KHK KIF1A KIF20A KIF2C KIF5C KISS1 KISS1R KITLG KLF10 KLF11 KLF4 KLF5 KLHL13 KLHL23 KLHL30 KLRK1 KMO KMT5B KREMEN1 KREMEN2 KRT14 KRT15 KRT16 KRT18 KRT9 KRTAP1-5 KRTAP2-1 KRTAP4-9 L2HGDH LAIR1 LAMA1 LAMC2 LAMTOR5 LCP1 LDAF1 LDB3 LDHD LEF1 LEP LHFPL2 LIN7B LMNB1 LMNTD1 LMO4 LOX LOXL4 LPCAT3 LRAT LRATD2 LRFN4 LRP11 LRP4 LRP8 LRRC17 LRRC8B LRRC8C LRRCC1 LRRN3 LRRN4 LTBP1 LXN LY6G5B LY6K LYPD5 LYPD6 LYPD6B LYZL1 LYZL2 LZIC MAF MALL MAMDC4 MAN1C1 MANEAL MAOA MAP2 MAP2K3 MAP3K8 MARCKSL1 MARK1 MASP1 MBNL3 MCM10 MCM2 MCM3 MCM4 MCM6 MCM7 MCUB MEIG1 MELTF MEOX1 MEOX2 MEST MEX3B MFAP5 MGAT3 MKX MMAB MMD MME MMP1 MMP11 MMP16 MMP19 MMP2 MMRN2 MOCOS MPP4 MRPL47 MRPL53 MS4A4A MSH2 MSH6 MSR1 MSTN MT1E MT1F MT3 MTAP MTHFD2 MTURN MX1 MXRA5 MXRA8 MYB MYBL1 MYBL2 MYH11 MYH2 MYLIP MYLK MYO18A MYO19 MYOM1 N4BP2L1 N4BP3 NAALADL1 NALF1 NAMPT NANOGP8 NAP1L3 NASP NAV2 NCOA7 NDP NDRG1 NDRG4 NDUFA1 NDUFAF1 NDUFAF4 NDUFB4 NDUFB6 NDUFS5 NEB NECAB1 NECTIN1 NEDD8 NEK10 NEMP1 NEMP2 NETO2 NFATC1 NFATC2 NFIB NFIL3 NFKB1 NFKBIA NHEJ1 NHSL1 NHSL3 NIBAN1 NKX3-1 NLRP1 NLRP10 NOD1 NOD2 NOP56 NOS2 NPAS4 NPAT NPC2 NPIPB15 NPIPB3 NPTX2 NQO1 NR1D1 NR2C2AP NR3C2 NR4A1 NR4A2 NR5A2 NRCAM NRG2 NRGN NRP2 NRXN2 NT5M NTN1 NTNG1 NTRK3 NUDCD2 NUDT8 NUP210 NXT1 OAS2 OAS3 OASL OGFRL1 OIP5 OLFM1 OLFML1 OLFML2A OLFML2B OLFML3 OLR1 OPCML OPN1LW OR10H5 OR13H1 OR2L8 OR2T7 OR2W3 OR4L1 OR4M2 OR4N4 OR51C1 OR5H14 OR5J2 OR5M8 OR7D4 OSBPL6 OSR1 OTC OTULINL OXT P2RX5 P2RX7 P2RY8 P4HA3 PABIR1 PABPC4L PADI2 PAICS PALM2AKAP2 PAMR1 PAQR4 PARD6A PARM1 PASK PBX1 PCBP3 PCDHB10 PCK2 PCLAF PCNA PCOLCE PCOLCE2 PCSK9 PDE4B PDE4C PDE4D PDE7A PDE8A PDF PDK4 PDLIM3 PDXP PEAR1 PEG10 PER3 PEX11G PEX39 PGAM5 PGF PGLYRP2 PGM5 PHGDH PIGW PIK3IP1 PIK3R3 PIM1 PIMREG PIPOX PITPNC1 PITX1 PKIA PKLR PKMYT1 PKP1 PLA2G10 PLAAT4 PLAC9 PLAT PLCE1 PLCH2 PLCL1 PLEKHB1 PLG PLK1 PLPP7 PLSCR4 PLXNA2 PLXNA4 PMAIP1 PMP22 PNP PODNL1 POLA1 POLD3 POLD4 POLE POLE2 POPDC1 POSTN POTEI POU6F1 PPARG PPAT PPM1E PPM1H PPP1R14C PPP2R2B PRC1 PRELP PREX1 PRG4 PRIM1 PRMT5 PROCA1 PROCR PRPS2 PRR16 PRR19 PRR32 PRRG4 PRRT1 PSAT1 PSCA PSG1 PSIP1 PSMB6 PSMC3IP PSMG1 PSPH PTCH1 PTGER3 PTGIR PTGS2 PTHLH PTPN3 PTPRB PTPRO PTTG1 PURG PYGM PYGO1 PYROXD2 RAB15 RAB27A RAB27B RAB30 RAB37 RAB4B RABGEF1 RABGGTB RAC2 RACGAP1 RAD51 RAD9B RADIL RAG1 RAMP1 RAPGEF5 RAPH1 RASA4 RASA4B RASD1 RASD2 RASGRP1 RASGRP2 RASGRP3 RASL11B RBAK RBBP8 RBM8A RCAN2 RDH10 RDH5 RELB RELL1 RERG RETREG1 RFC2 RFC4 RFLNA RFX2 RFXAP RGN RGS14 RGS16 RGS2 RGS5 RGS7BP RHEBL1 RHOU RIBC2 RIMS2 RIN2 RIPOR2 RIPOR3 RMI1 RMI2 RNF138 RNF144A RNF157 RNF185 RNF19B ROCK1 ROR1 RORA RPL10L RPL22 RPL22L1 RPL41 RPP25 RPS12 RPS13 RPS25 RPS28 RPS6KA5 RPS6KL1 RPSA2 RRAGD RRM2 RTL3 RTL9 RUNDC3B RUNX1 RUNX3 RXFP1 S100A10 S100A4 S100A9 S1PR3 SAC3D1 SAMD1 SAMD5 SATB1 SCARA3 SCG2 SCLY SCN11A SCUBE2 SCUBE3 SDAD1 SDC4 SDF2L1 SEC11C SEC14L4 SEC16B SEL1L3 SELENBP1 SELPLG SEMA6A SEMA6D SEMA7A SERPINA9 SERPINB2 SERPINB7 SERPINE2 SERPING1 SERTAD4 SESN2 SETBP1 SFI1 SGCD SH2D2A SH2D4A SH3PXD2B SH3RF2 SH3TC2 SHANK1 SHISA2 SHROOM2 SIAH1 SIDT1 SIGLEC15 SIK1 SIT1 SKA2 SLBP SLC16A1 SLC16A6 SLC1A4 SLC1A5 SLC20A1 SLC25A15 SLC25A19 SLC25A29 SLC25A35 SLC2A12 SLC2A4 SLC30A1 SLC31A2 SLC37A1 SLC38A1 SLC38A11 SLC39A8 SLC3A2 SLC40A1 SLC43A1 SLC43A3 SLC44A1 SLC47A1 SLC6A15 SLC6A17 SLC6A9 SLC7A11 SLC7A2 SLC7A5 SLC9B1 SLCO2A1 SLCO4A1 SLFN11 SLFN13 SLIT2 SMAD6 SMAD9 SMARCE1 SMOC1 SNCA SNCG SOD2 SORBS1 SOX13 SOX4 SP4 SPAG1 SPATA13 SPDYA SPINT1 SPIRE2 SPNS2 SPRED3 SPTBN2 SPTBN5 SRP19 SRRD SRSF12 SSX2IP ST6GAL1 ST6GAL2 ST6GALNAC2 ST6GALNAC5 ST8SIA1 STAT5A STEAP1 STING1 STK26 STK38L STMN3 STRA6 STUM STX11 STXBP6 SULF1 SULT1A1 SULT1A4 SUMO3 SUSD2 SVEP1 SYBU SYNE2 SYNPO SYTL3 SYTL5 TAF4B TAS2R20 TAX1BP3 TBX19 TBXA2R TCEA3 TCEAL3 TCEAL8 TCF19 TCIM TCP11L2 TEK TENT5B TEX15 TFAP2A TFAP4 TFPI2 TFR2 TFRC TGFB1 TGFB3 TGIF1 TGIF2 TGM2 THBD THEMIS THEMIS2 THRB TIFA TIMM8A TIMM9 TIMP3 TIPIN TIRAP TK1 TLCD1 TLCD3A TLE2 TLL2 TLR9 TM4SF1 TM4SF4 TMC4 TMC6 TMEM100 TMEM119 TMEM130 TMEM132B TMEM140 TMEM150A TMEM151A TMEM201 TMEM217 TMEM221 TMEM229B TMEM40 TMEM42 TMEM62 TMEM88 TMPO TMT1A TMT1B TMTC1 TMTC2 TMTC4 TNC TNFAIP3 TNFAIP6 TNFAIP8 TNFRSF11B TNFRSF19 TNFRSF1B TNFRSF21 TNFRSF6B TNFSF15 TNFSF9 TNS2 TP73 TPD52 TPPP TRAF1 TREH TREX1 TRIB1 TRIB3 TRIM47 TRIM51 TRIP6 TRMT9B TROAP TRPA1 TRPV2 TRPV4 TSLP TSPAN1 TSPAN2 TSPYL1 TTC39C TUBA3C TUBA3D TUBA4A TUBA8 TUBB1 TUBB2B TXNIP TXNRD1 TYMS TYRO3 UACA UBE2M UBE2Q2 UBXN2B UGT2B7 ULBP1 UNC5C UPP1 UQCC3 UQCRH USH1C USP1 USP28 USP37 USP9Y UTS2B VASH1 VASH2 VCAM1 VCAN VGF VLDLR VRK2 VSIG10 VTN VWC2L WBP1 WDHD1 WDR17 WDR76 WFDC1 WNK1 WNT9A XIAP XYLB XYLT1 YPEL1 ZBED8 ZC3H12C ZCWPW1 ZDHHC14 ZFHX2 ZFPM2 ZNF182 ZNF214 ZNF221 ZNF257 ZNF267 ZNF296 ZNF32 ZNF365 ZNF367 ZNF385A ZNF468 ZNF488 ZNF587 ZNF664 ZNF671 ZNF703 ZNF705A ZNF724 ZNF732 ZNF814 ZNF831 ZNF90 ZNG1F ZNRF2 ZNRF3 ZSCAN30 ZSCAN5B

Column: 41598_2017_10675_MOESM4_ESM.xlsx-Table_S7-Unnamed_1
Caption: genes, motor disease (162 genes), and brain malignancy (1,188 genes) (Fig. 10, Supplement B: **S10A,B**)  Supplement B Part 2
Genes (990): A2M ABAT ABCA4 ABCB1 ABCG2 ACAN ACKR2 ACSS1 ACTA1 ACTC1 ADAMTS4 ADAMTSL4 ADCYAP1 ADIPOQ ADM ADORA2A ADRA1A ADRA1B ADRA1D ADRA2C AGER AGT AGTR1 AHCY AHR AIF1L AKR1B1 AKR1B10 AKT1 ALB ALDH1A3 ALDH2 ALOX12 ALOX15 ANGPT1 ANGPT2 ANGPTL2 ANGPTL4 ANXA2 APLN APOA1 APOBEC3B APOBEC3G APOC3 APOE APOL1 APP AR AREG ARG2 ARHGDIB ARL4A ARNT2 ARRB1 ARSI ASF1B ASNS ASPN ATAD2 ATF2 ATF3 ATF4 ATP1B1 AVP B4GALNT1 BARD1 BCL2 BCL2L11 BCL6 BDKRB2 BDNF BHLHE40 BHMT BIRC2 BIRC3 BIRC5 BMP2 BMP4 BMP6 BMP7 BMPER BNIP3L BRAF BRCA1 BRCA2 BRD2 BRD4 BSG BST2 BTG1 BTG3 BTK BUD23 C1QTNF6 C1R C5 CAMK4 CAMP CARHSP1 CASP2 CAT CAV1 CBX3 CBX4 CCL11 CCL2 CCL20 CCL26 CCL28 CCL4 CCL5 CCN2 CCND1 CCND2 CCNE1 CCNE2 CCRL2 CD14 CD209 CD24 CD244 CD274 CD28 CD38 CD4 CD40 CD40LG CD44 CD5 CD82 CD83 CDC20 CDC25A CDC42EP5 CDC6 CDC7 CDCA7L CDH1 CDH2 CDK2 CDK4 CDK9 CDKN1A CDKN2A CDKN2B CDKN3 CDT1 CDX1 CEBPA CEBPB CEBPD CEBPE CEBPG CELSR1 CGA CH25H CHAC1 CHI3L1 CHRM1 CHRM3 CHRNA5 CHST10 CHUK CIP2A CISH CKB CLDN11 CLDN7 CLEC3B CLMN CLU CNN2 CNR1 COL14A1 COL18A1 COL1A1 COL2A1 COL6A3 COLQ COMMD3-BMI1 COX6C COX7A2 CREB1 CREBBP CREM CRLF1 CSF1 CSF1R CSF2 CSF3 CTF1 CTH CTNNB1 CTSV CUX1 CX3CL1 CXCL1 CXCL16 CXCL5 CXCL6 CXCL8 CXCR4 CYP1B1 CYP26B1 CYP27B1 CYP2J2 CYSLTR1 CYTIP DACH1 DAPK1 DBF4 DDIT3 DEPTOR DGKH DHRS3 DICER1 DIO2 DLGAP1 DLGAP5 DLX1 DMC1 DSN1 DTL DUOX2 DUSP1 E2F1 E2F2 E2F3 E2F4 E2F6 EBI3 EDN1 EDNRB EFEMP1 EGF EGFR EGR1 EGR2 EGR3 EGR4 EIF2AK2 EIF2AK3 EIF2AK4 EIF4EBP1 EIF4G1 ELAVL1 ELF3 ELK4 EMP2 ENO2 ENO3 EP300 EP400 EPAS1 EPCAM EPHA5 EPHB6 EPHX1 EPO ERAP1 ERBB2 ERC1 EREG ERG ERRFI1 ERVW-1 ESM1 ESR1 ESR2 ETS1 ETS2 EXOSC8 EZH2 EZR F10 F2 F2R F2RL1 F3 F7 FABP4 FABP5 FADD FAS FASLG FBXO32 FCGR2A FERMT1 FGF1 FGF19 FGF2 FGFR2 FGFR3 FKBP5 FLRT2 FLT1 FLT3 FLT4 FN1 FOS FOSL1 FOSL2 FOXA1 FOXL2 FOXM1 FOXO1 FOXO3 FOXP3 FOXQ1 FXR1 FZD2 FZD3 FZD4 FZD5 G0S2 GAL GAP43 GAPDH GATA1 GATA2 GATA3 GATA6 GBP1 GBP4 GCH1 GDF2 GDF9 GFI1 GFPT2 GGCT GGT5 GH1 GJA5 GLI1 GLI2 GLIS1 GMNN GNA13 GNA15 GNAO1 GNB1 GNE GNG2 GNG7 GPRC5B GPX1 GRK2 GSK3B GTF2B GUCY1B1 H2AC6 H3C3 HBEGF HBG1 HBG2 HCN3 HDAC1 HDAC2 HDAC3 HDAC4 HDAC5 HELLS HEPH HERC5 HGF HHEX HHIP HIF1A HIVEP3 HLA-A HLA-B HLA-C HMCN1 HMGA1 HMGB1 HMOX1 HNF4A HNRNPA2B1 HNRNPK HOMER1 HOXA10 HOXA9 HOXC6 HPSE HRAS HS3ST1 HSD3B1 HSPA1L HSPB2 HSPB3 HSPB6 HSPB8 HTT ICAM1 ID2 ID3 IFI16 IFI27 IFI44L IFITM2 IFITM3 IFNA2 IFNAR2 IFNB1 IFNG IFNL1 IFNLR1 IGF1 IGF1R IGF2 IGFBP1 IGFBP2 IGFBP3 IGFBP5 IKBKB IKBKG IL10 IL11 IL11RA IL12RB2 IL13 IL15 IL17A IL17D IL17F IL17RA IL17RB IL17RD IL18 IL1A IL1B IL1R1 IL1RN IL2 IL21 IL21R IL26 IL27 IL27RA IL3 IL32 IL4 IL5 IL6 IL6R IL7 IL7R INHA INS INSR IQCB1 IRAK1 IRAK3 IRAK4 IRF1 IRF3 IRF6 IRF7 IRF8 IRF9 IRX3 ISG20 ITGA1 ITGA2 ITGA2B ITGA5 ITGA6 ITGAV ITGB1 JAK3 JAM2 JUN JUND KCNJ2 KCNK2 KCNK9 KCNQ5 KCNT2 KCTD12 KDM4C KDM5B KHK KIF20A KISS1 KISS1R KITLG KLF10 KLF15 KLF2 KLF4 KLF5 KLF6 KMO KMT2D KRAS KRT14 KRT15 KRT16 KRT18 LAMC2 LCP1 LDHD LEF1 LEP LEPR LGALS3 LIF LIPE LMO4 LOX LOXL4 LPA LPAR1 LPAR3 LPL LRRC17 LRRC8C LRRN3 LTBP1 LTBP4 LXN LY6E MAF MAML1 MAN1C1 MAOA MAP2K1 MAP2K3 MAP2K4 MAP2K6 MAP3K14 MAP3K3 MAP3K5 MAP3K7 MAP3K8 MAPK1 MAPK10 MAPK14 MAPK8 MAPK9 MAPKAPK2 MARCKSL1 MAX MBD2 MCM10 MCM2 MCM3 MCM4 MCM6 MCM7 MED1 MED12 MEF2A MEF2C MEOX1 MEOX2 MET MIF MITF MMD MME MMP1 MMP11 MMP19 MMP2 MOCOS MRTFA MRTFB MSH2 MSH6 MSR1 MT1F MTHFD2 MX1 MYB MYBL1 MYBL2 MYC MYD88 MYH11 MYH2 MYLK MYOCD MYRF NAB2 NAMPT NAP1L3 NASP NCOA2 NCOA3 NCOR2 NDRG1 NDRG4 NDUFA13 NDUFB6 NEDD8 NEU3 NEUROG1 NFATC1 NFATC2 NFATC3 NFIB NFIL3 NFKB1 NFKB2 NFKBIA NFKBIB NGF NIBAN1 NKX2-1 NKX2-3 NKX3-1 NLRP1 NLRP12 NLRP3 NOD2 NOS2 NOTCH1 NPC2 NPTX2 NQO1 NR1D1 NR1D2 NR3C1 NR3C2 NR4A1 NR4A2 NR5A2 NRAS NRCAM NRG1 NRGN NRP2 NTN1 NTRK2 NUCB2 NUPR1 OAS2 OAS3 OASL OLFML2B OLR1 OSM OXT P2RX5 P2RX7 P2RY2 PADI2 PAF1 PARP1 PAX3 PAX7 PBX1 PCK2 PCLAF PCNA PDE4B PDE4D PDE8A PDGFB PDK4 PDLIM2 PDX1 PEG10 PF4 PGF PGLYRP2 PGR PHGDH PIK3CG PIK3R1 PIK3R3 PIM1 PITX2 PKD1 PKIA PKLR PKMYT1 PLA2G2A PLA2G4A PLAAT4 PLAT PLAU PLG PLK1 PMAIP1 PMP22 PNP POLA1 POLE2 PON1 POSTN POU2F1 PPARA PPARD PPARG PPIF PPP1R1B PPP2R2B PPP2R5C PRC1 PRDM1 PRIM1 PRKAA2 PRKAG3 PRKCA PRKCB PRKCD PRKCE PRKCZ PRKD1 PRKD2 PRKDC PRL PROC PROCR PRR32 PSEN1 PSMB8 PSMB9 PSMD10 PTCH1 PTEN PTGER1 PTGER2 PTGER4 PTGES PTGS2 PTH PTHLH PTK2 PTPN3 PTPRB PTPRO PTTG1 PTX3 PXMP2 RAB27A RAC1 RAC2 RACGAP1 RAD51 RAF1 RAPGEF5 RARA RARB RARG RASD1 RB1 RBBP8 RBL1 RBL2 RBPJ RCAN1 RCAN2 RDH5 REL RELA RELB RET RETN RETREG1 RFC4 RGN RGS14 RGS16 RGS2 RGS5 RHOA RIPK2 RIPOR3 ROCK1 RORA RPS13 RPS25 RPSA RRAGD RRM2 RUNX1 RUNX3 RXRA S100A10 S100A4 S100A6 S100A8 S100A9 S1PR2 S1PR3 SATB1 SBDS SCARB1 SCLY SCUBE2 SDC4 SELENOP SELP SELPLG SEMA6A SEMA7A SERPINB2 SERPINB7 SERPIND1 SERPINE2 SERPINF1 SERPING1 SESN2 SFTPA1 SH2D2A SHC1 SHH SIAH1 SIRT1 SLC16A1 SLC1A4 SLC1A5 SLC20A1 SLC2A12 SLC2A4 SLC39A8 SLC40A1 SLC7A11 SLC7A2 SLC7A5 SLPI SMAD2 SMAD3 SMAD4 SMAD6 SMAD7 SMARCA4 SMARCB1 SMARCE1 SMO SNAI1 SNCA SNCG SND1 SOCS1 SOCS3 SOD1 SOD2 SORBS1 SOX4 SP1 SP3 SPAG1 SPARC SPI1 SPIB SPINT1 SPP1 SRC SRF SRP19 ST6GAL1 ST8SIA1 STAT1 STAT2 STAT3 STAT4 STAT5A STAT6 STEAP1 STIM1 STK40 STMN3 STX11 SULF1 SUMO2 SUMO3 SUZ12 SYNE2 SYNPO SYVN1 TAB1 TAC1 TAS1R3 TAX1BP3 TBP TBX2 TBX5 TCF3 TCIM TEK TENM4 TERT TEX15 TF TFAP2A TFPI2 TFRC TGFA TGFB1 TGFB2 TGFB3 TGFBR1 TGFBR2 TGIF1 TGM2 THBD THEMIS2 THRA THRB TICAM1 TIFA TIMP3 TIPIN TIRAP TK1 TLR2 TLR3 TLR4 TLR5 TLR7 TLR9 TM4SF1 TMEM151A TMPO TNC TNF TNFAIP3 TNFAIP6 TNFAIP8 TNFRSF11B TNFRSF12A TNFRSF18 TNFRSF1A TNFRSF1B TNFRSF21 TNFRSF6B TNFSF10 TNFSF11 TNFSF13B TNFSF15 TNFSF9 TP53 TP63 TP73 TPD52 TRADD TRAF1 TRAF2 TRAF6 TREM1 TREX1 TRIB3 TRIM28 TRPV1 TSC22D3 TSLP TSPAN1 TSPO TSPYL1 TUBB1 TUBB4A TWIST1 TXN TXNIP TXNRD1 TYMS UACA UCN2 UPP1 UXT VASH1 VCAM1 VCAN VCP VEGFA VHL VIP VLDLR WDHD1 WNT1 WNT3A WNT5A WNT9A WT1 XIAP XYLT1 YAP1 YBX1 YY1 ZBTB17 ZC3H12C ZNF217 ZNF267 ZNF365 ZNF423 ZNF703

Column: 41598_2017_10675_MOESM4_ESM.xlsx-Table_S8-Unnamed_13; 41598_2017_10675_MOESM4_ESM.xlsx-Table_S8-Unnamed_16
Caption: genes, motor disease (162 genes), and brain malignancy (1,188 genes) (Fig. 10, Supplement B: **S10A,B**)  Supplement B Part 2
Genes (245): A2M ABLIM1 ABLIM2 ACTA1 ACTC1 ACVR1C ADAM22 ADAMTS4 ADAMTS9 ADCY1 ADCY3 ADORA2A ADRA1D ADRA2C AGT ALDH1A3 ALDH2 ALOX12 APOE AR ARHGEF16 ARHGEF3 ATP2A3 ATP5MG BARD1 BCL2 BCL2L11 BIRC3 BIRC5 BMP4 BMP6 BMPR1B BRCA1 BRCA2 C5 CAMK1D CAMK1G CAMK4 CCL11 CCL2 CCL20 CCL4 CCL5 CCND2 CCNE1 CCNE2 CDC25A CDC6 CDC7 CDH2 CDK2 CDKN2B CDT1 CEBPG CELSR1 CLU COL2A1 COX6C COX7A2 CREB5 CXCL1 CXCL5 CXCL6 CXCL8 CYP1B1 DBF4 DKK2 E2F1 EDN1 EFNA5 EGF EIF4EBP1 EPHA5 EPHB6 F2RL1 FAAP24 FANCA FANCG FANCL FGFR3 FKBP5 FLT1 FLT4 FOS FOXO1 FZD2 FZD3 FZD4 FZD5 FZD8 FZD9 GATA6 GLI1 GLIS1 GNAO1 GNG7 GRIN2A GRM2 GUCY1A2 GUCY1B1 HDAC5 HHIP HLA-A HLA-B HLA-C HMOX1 HOMER1 HRH1 HSPA1L ICAM1 ID2 IL11 IL12RB2 IL17D IL6 IL6R IRAK3 IRAK4 ITGA1 ITGA2 ITGA6 ITPR3 JAK3 KALRN KCNJ2 KREMEN1 KREMEN2 LEF1 LRP8 MAOA MAP2K3 MAP3K8 MCM2 MCM3 MCM4 MCM6 MCM7 MMP1 MMP11 MMP19 MMP2 MSH2 MSH6 NDUFA1 NDUFAF1 NDUFB4 NDUFB6 NDUFS5 NFATC1 NFATC2 NFKB1 NFKBIA NKX3-1 NOD2 NOS2 NR3C2 NR4A1 NR5A2 NRP2 NTN1 NTNG1 NTRK3 ORC1 P2RX7 P2RY8 PBX1 PCK2 PCNA PDE4B PDE4C PDE4D PDE7A PDE8A PGF PIK3R3 PLAT PLCE1 PLCH2 PLCL1 PLXNA2 PMAIP1 PPARG PPP1R14C PPP2R2B PTCH1 PTGER3 PTGIR PTGS2 RAC2 RAD51 RASD1 RASGRP1 RBBP8 RFC2 RFC4 RGS14 RGS16 RGS2 RHOU ROCK1 ROR1 RORA RPS6KA5 RUNX3 S1PR3 SDC4 SEMA6A SEMA6D SEMA7A SIAH1 SLC1A4 SLC2A4 SLC38A1 SLIT2 SMAD6 SMAD9 SOX13 SOX4 STAT5A SULT1A1 TAF4B TAS2R20 TBXA2R TEK TGFB1 TGFB3 TGIF1 TIRAP TLR9 TNFAIP3 TNFRSF11B TNFRSF1B TRAF1 TUBA4A TUBA8 TUBB1 TUBB2B TUBB4A UGT2B7 UNC5C UQCRH VCAM1 VLDLR WNT9A XIAP

Column: 41598_2017_10675_MOESM4_ESM.xlsx-Table_S9-Unnamed_7
Caption: genes, motor disease (162 genes), and brain malignancy (1,188 genes) (Fig. 10, Supplement B: **S10A,B**)  Supplement B Part 2
Genes (142): A2M ADAMTS4 ADCY1 ADCY3 ADORA2A ADRA1D ADRA2C AGT ALOX12 APOE AR ARHGEF16 ARHGEF3 BCL2 BCL2L11 BIRC3 BIRC5 BMP4 BMP6 BMPR1B BRCA1 BRCA2 C5 CAMK4 CCL11 CCL2 CCL20 CCL4 CCL5 CCND2 CCNE1 CCNE2 CDC25A CDK2 CDKN2B CEBPG CLU COL2A1 CREB5 CXCL1 CXCL5 CXCL6 CXCL8 DKK2 E2F1 EGF EIF4EBP1 F2RL1 FKBP5 FLT1 FLT4 FOS FOXO1 FZD2 FZD3 FZD4 FZD5 FZD8 FZD9 GLI1 GNAO1 GNG7 GRM2 HLA-A HLA-B HLA-C HMOX1 HRH1 HSPA1L ICAM1 ID1 IL11 IL12RB2 IL17D IL6 IL6R IRAK3 IRAK4 ITGA2 JAK3 LEF1 MAP2K3 MAP3K8 MMP1 MMP11 MMP19 MMP2 MSH2 MSH6 NFATC1 NFATC2 NFKB1 NFKBIA NKX3-1 NOD2 NOS2 NR3C2 PBX1 PCK2 PDE4B PDE4C PDE4D PDE7A PGF PIK3R3 PLAT PLCE1 PLCH2 PLCL1 PMAIP1 PPARG PTGER3 PTGIR PTGS2 RAC2 RAD51 RASGRP1 RGS14 RGS16 RGS2 RHOU ROR1 RPS6KA5 S1PR3 SIAH1 SMAD6 SMAD9 STAT5A TAF4B TBXA2R TEK TGFB1 TGFB3 TIRAP TLR9 TNFAIP3 TNFRSF11B TNFRSF1B TRAF1 VCAM1 WNT9A XIAP

Column: 41598_2017_10675_MOESM4_ESM.xlsx-Table_S9-Unnamed_8
Caption: genes, motor disease (162 genes), and brain malignancy (1,188 genes) (Fig. 10, Supplement B: **S10A,B**)  Supplement B Part 2
Genes (141): A2M ADAMTS4 ADCY1 ADCY3 ADORA2A ADRA1D ADRA2C AGT ALOX12 APOE AR ARHGEF16 ARHGEF3 BCL2 BCL2L11 BIRC3 BIRC5 BMP4 BMP6 BMPR1B BRCA1 BRCA2 C5 CAMK4 CCL11 CCL2 CCL20 CCL4 CCL5 CCND2 CCNE1 CCNE2 CDC25A CDK2 CDKN2B CEBPG CLU COL2A1 CREB5 CXCL1 CXCL5 CXCL6 CXCL8 DKK2 E2F1 EGF EIF4EBP1 F2RL1 FKBP5 FLT1 FLT4 FOS FOXO1 FZD2 FZD3 FZD4 FZD5 FZD8 FZD9 GLI1 GNAO1 GNG7 GRM2 HLA-A HLA-B HLA-C HMOX1 HRH1 HSPA1L ICAM1 IL11 IL12RB2 IL17D IL6 IL6R IRAK3 IRAK4 ITGA2 JAK3 LEF1 MAP2K3 MAP3K8 MMP1 MMP11 MMP19 MMP2 MSH2 MSH6 NFATC1 NFATC2 NFKB1 NFKBIA NKX3-1 NOD2 NOS2 NR3C2 PBX1 PCK2 PDE4B PDE4C PDE4D PDE7A PGF PIK3R3 PLAT PLCE1 PLCH2 PLCL1 PMAIP1 PPARG PTGER3 PTGIR PTGS2 RAC2 RAD51 RASGRP1 RGS14 RGS16 RGS2 RHOU ROR1 RPS6KA5 S1PR3 SIAH1 SMAD6 SMAD9 STAT5A TAF4B TBXA2R TEK TGFB1 TGFB3 TIRAP TLR9 TNFAIP3 TNFRSF11B TNFRSF1B TRAF1 VCAM1 WNT9A XIAP

Column: 41598_2017_10675_MOESM4_ESM.xlsx-Table_S10A-Unnamed_5
Caption: genes, motor disease (162 genes), and brain malignancy (1,188 genes) (Fig. 10, Supplement B: **S10A,B**)  Supplement B Part 2
Genes (215): A2M ABAT ABCA4 ABCB1 ABCG2 ADAM22 ADAMTS4 ADGRL2 ADRA1D ADRA2C AGT ALDH2 ANGPTL4 ANK3 ANP32A AP3B2 APOE APOL1 AR ARNT2 ATF3 ATP6V1G2 ATP8A1 B4GALNT1 BCL2 BCL2L11 BHLHE40 BMP6 BRCA1 BSN C11orf96 C1R C5 CA13 CACNB4 CALCRL CASP2 CCL2 CD83 CDK2 CDKN2B CH25H CHAT CHRNA5 CHRNA7 CKB CLEC3B CLU CNKSR3 COCH COL25A1 COMMD3-BMI1 CTSV CXCL16 CXCL8 CYYR1 DAPK1 DNAH8 E2F1 EGF EGR1 EGR2 EGR3 EGR4 EIF4EBP1 ENC1 ENO2 ENO3 EPHX1 ERRFI1 ETS2 EZH2 F3 FABP4 FAM184A FBXO9 FLRT2 FLT1 FLT4 FOS FOXQ1 FZD8 FZD9 GAL GAP43 GLI1 GNAO1 GNG7 GPR162 GRIN2A GRM2 HAS3 HBG2 HES6 HIVEP3 HMCN1 HMOX1 HNRNPAB HOMER1 HPSE HRH1 HSPA1L HTRA3 ICAM1 ID1 ID2 IFITM3 IFNAR2 IGFBP3 IGFBP5 IL6 IL6R INSR IRAK4 KCNA1 KCNC4 KCNK2 KCNQ5 KLF10 KLF4 KLRC4-KLRK1 KRTAP4-9 LEP LRAT LRP4 LRP8 MAOA MCM6 MELTF MEOX2 MME MMP1 MS4A4A MSH2 MT3 MYH11 NAMPT NFATC2 NFIB NFIL3 NOS2 NPTX2 NQO1 NR4A1 NR4A2 NRGN NRP2 NTRK3 OLR1 PCNA PCOLCE2 PDK4 PIK3IP1 PITPNC1 PLAT PLCL1 PLG PMP22 POLD4 POLE POLE2 PPARG PREX1 PTGS2 PTTG1 PXMP2 RAC2 RADIL RAG1 RELB RGS16 RGS2 RIMS2 RNF144A RRM2 S100A9 SCG2 SCN11A SELENBP1 SELENOP SERPINE2 SLC1A4 SLC7A2 SLCO2A1 SLIT2 SNCA SOD2 SPAG1 SPINT1 SPNS2 ST8SIA1 TEX15 TFAP2A TFPI2 TGFB1 TGM2 THRB TIMP3 TMTC1 TNC TNFRSF1B TP73 TRIB1 TUBA3C TUBA4A TUBA8 TUBB1 TUBB4A TYMS TYRO3 USP37 VCAM1 VLDLR VTN XIAP
